Paper: PMC4682125
Source: Rummagene, which extracts columns of genes from supplementary tables. Genes are given as human symbols even where the study used another organism, and not in the table's order.

Column: mmc2.xlsx-Supp_Table_3-symbol
Caption: differences. Out of the 206 transcripts different in the isogenic pair of cell lines (**Table S3**)  Table S3. Transcripts Significantly Different (FDR ≤ 5%) between Q3SA (ATM−/−) and Q3SC (ATM+/−), Sorted by log2 Fold Change
Genes (192): INPP5F, PAXBP1, TEX261, MAP1A, ZNF518B, ZNF207, CCND1, H1-0, LPIN1, MEIOC, GNAZ, PCDHB5, FAM111B, ZNF850, SLC7A2, WDR81, GDAP1, TRIM22, CREBRF, MT1E, ARHGAP23, PER3, PSME3, MXRA7, ZNF121, H1-2, KEAP1, C3, KLHL24, CCN2, PRKAA2, PLCD1, PRMT6, ZNF516, EXD3, STMN3, LTBP4, ZC3H6, CDC50A, PMAIP1, GOLGA8S, STAG1, FHIP2B, DNAJA1, GDF15, DNHD1, PPP1R17, IGFBP3, DDB2, SYT7, TUT7, SAFB2, IRX2, SLC38A9, ZNF138, SIX3, JADE2, GTF2IRD1, PHLDA1, TNFRSF8, RORA, UHRF1, SLC25A22, FOXO4, SAMD8, URB2, BEND3, TMEM132B, SLC30A1, C20orf203, BTG2, NUAK2, LMBR1L, HSPA8, CCN1, ADRM1, ANKRD33B, HECA, PCDH11X, OVGP1, PGGHG, TP53INP1, JAK3, UTP25, BST2, SKIDA1, LDHD, SREBF1, PPFIA3, H2BC12, RBM46, SOCS4, HMOX1, CACNA2D2, ITPKB, NXF1, DPP9, SRSF1, H6PD, NFATC4, FARSA, MT1G, PEG3, UTP14A, ZNF718, SFPQ, PDGFRA, TXNIP, GPRIN1, RRM2, FBXL18, SESN1, FAXDC2, SOX21, ZNF578, CNTNAP1, PKIB, ATP2B4, SLC7A5, FILIP1, ZDBF2, HSPA12A, CLUH, GPS2, UTP20, TMEM87B, DSP, ODC1, CALB1, ZFX, TNC, EML2, THBS1, TIPE1, ZC3H4, TMT1A, HAPLN4, PRODH, TMEM106B, SNAPC1, STK36, POLR1A, SRSF2, CLN6, PDZD4, IFRD1, WDR4, NGFR, MAT2A, RRM2B, ABCA3, SDK2, MT2A, PTAR1, ZBTB43, EGR1, AOC3, CTCFL, RHOU, TIPARP, ADI1, M1AP, LANCL2, NETO2, JUN, TMEM8B, SERPINB9, FZD3, FNDC3B, TEF, PCYT1B, CYP26A1, DHX9, NLRP2, LRAT, SLC7A11, ZKSCAN1, ZDHHC16, MYO6, ZNF326, SLC38A5, NPTX1, ZNF528, CBFA2T2, ZNF333, NCOA5, PIGW, ELK4, CRABP2, AHNAK, SEPHS1, PLCH1
